Paper: PMC12324615
Gene lists read by software from the paper's tables and supplementary files (Rummagene). Names were converted to human gene symbols, whatever the organism studied; row order is not kept.

Column: media-1.xlsx-3_Risk_var-TF_binding_Heat_map-Unnamed_1
Genes (198): AFF1, AGO2, ARID1B, ARID2, ARID3A, ARNT, ASH1L, ASH2L, ATF2, ATF3, ATF7, BACH1, BATF, BCL11A, BCL3, BCOR, BHLHE40, BMI1, BRCA1, CBFA2T3, CBFB, CBX2, CBX8, CEBPB, CHD1, CHD4, CLOCK, CREB1, CREB3L1, CREM, CTBP1, CTCF, CUX1, DPF2, E2F1, E2F6, E2F7, E2F8, EBF1, EED, EGR1, EHMT2, ELF1, ELF4, EP300, EP400, ESR1, ESRRA, ETV6, EZH2, FIP1L1, FOS, FOXA1, FOXK2, FUS, GABPA, GATA1, GATA2, GATA3, GATAD2B, GMEB1, HDAC1, HDAC2, HDAC6, HES1, HMBOX1, HNRNPK, HNRNPLL, HSF1, IKZF1, IKZF2, IRF1, IRF3, IRF4, JUN, JUNB, JUND, KDM1A, KDM4A, KDM4B, KDM5A, KDM5B, KLF5, L3MBTL2, LEF1, MAFF, MAFK, MAX, MEF2A, MEF2B, MEF2C, MEIS2, MGA, MIER1, MLLT1, MNT, MTA1, MTA2, MTA3, MXI1, MYB, MYC, NBN, NCOA3, NCOR1, NFATC1, NFATC3, NFE2, NFE2L2, NFIB, NFIC, NFYB, NR2C1, NR2F1, NR2F2, NR3C1, NRF1, PAX5, PBX3, PHF8, PKNOX1, POLR2A, POLR2G, POU2F2, PRPF4, RAD21, RAD51, RB1, RBBP5, RBFOX2, RBM22, RBM25, RBM39, RCOR1, RELB, REST, RFX1, RFX5, RNF2, RUNX3, RXRA, SAP30, SIN3A, SKI, SKIL, SMAD1, SMAD5, SMARCA4, SMARCA5, SMARCE1, SMC3, SP1, SPI1, SRF, STAT1, STAT3, STAT5A, SUZ12, TAF1, TAF7, TAF9B, TAL1, TBL1XR1, TBP, TBX21, TCF12, TCF7, TCF7L2, TRIM22, TRIM28, U2AF1, UBTF, WRNIP1, YY1, ZBED1, ZBTB2, ZBTB33, ZBTB40, ZBTB7B, ZEB1, ZEB2, ZFP91, ZFX, ZKSCAN1, ZMYM3, ZNF143, ZNF207, ZNF217, ZNF24, ZNF282, ZNF316, ZNF384, ZNF407, ZNF574, ZNF592, ZNF639, ZNF687, ZSCAN29

Column: media-1.xlsx-4_Risk_var-TFBS-HS_scRNAseq-Unnamed_1
Genes (16): ATF3, CEBPB, CTCF, EP300, FOS, GATA3, JUND, MAX, NR3C1, POLR2A, RAD21, REST, SMARCA4, SP1, STAT3, TRIM28

Column: media-1.xlsx-5_GTEx_data-Unnamed_2
Genes (27): AIF1, ASCL5, ATF6B, BAG6, BORA, C4A, CACNA1S, CYP1B1, FRRS1L, HLA-DOB, HLA-DQA1, HLA-DQA2, HLA-DQB1, HLA-DQB2, HLA-DRB1, HLA-DRB5, INAVA, KIF21B, KLF5, LY6G5B, PBX2, PIBF1, PRRT1, RBBP8, RMDN2, RNF5, TAP2

Column: media-1.xlsx-6_Blood_eQTL-Unnamed_8; media-1.xlsx-6_Blood_eQTL-Unnamed_9
Genes (28): ATL2, BORA, CAMSAP2, CTNNAL1, CYP1B1, DARS1, DDX59, EIF2B2, GPR25, HLA-DOA, HLA-DOB, HLA-DQA1, HLA-DQA2, HLA-DQB1, HLA-DQB2, HLA-DRB1, HLA-DRB5, INAVA, LY6G5B, MCM6, MLH3, NIPSNAP1, PBX2, PRRC2A, RBBP8, TAP2, TMEM245, TNXB

Column: media-1.xlsx-7_Chromatin_mapping-Unnamed_8
Genes (9): ACTL7B, CXCR4, CYP1B1, FOS, HLA-DQA1, HLA-DRB1, INAVA, KLF5, KREMEN1

Column: media-1.xlsx-7_Chromatin_mapping-Unnamed_9
Genes (39): ABITRAM, ACYP1, C22orf31, CABLES1, CAMSAP2, CXCR4, CYP1B1, DARS1, DDX59, ELP1, EMID1, EWSR1, FOS, GAS2L1, HLA-DOB, HLA-DQA1, HLA-DQA2, HLA-DQB1, HLA-DQB2, HLA-DRA, HLA-DRB1, HLA-DRB5, INAVA, JDP2, KLF5, KREMEN1, MCM6, MLH3, NEK9, PSMB8, PSMB9, RBBP8, RHBDD3, RMDN2, TAP1, TAP2, TMED10, ZC2HC1C, ZNRF3

Column: media-1.xlsx-8_Gene_list-Unnamed_1; media-1.xlsx-8_Gene_list-Unnamed_7; media-1.xlsx-8_Gene_list-Unnamed_8
Genes (63): AIF1, ASCL5, ATF6B, ATL2, BAG6, BORA, C4A, CABLES1, CACNA1S, CAMSAP2, CTNNAL1, CXCR4, CYP1B1, DARS1, DDX59, DIS3, EIF2B2, EPB41L4B, FRRS1L, GATA6, GPR25, HLA-DOA, HLA-DOB, HLA-DQA1, HLA-DQA2, HLA-DQB1, HLA-DQB2, HLA-DRA, HLA-DRB1, HLA-DRB5, INAVA, JDP2, KIF21B, KLF12, KLF5, KREMEN1, LAMA3, LY6G5B, MCM6, MLH3, MZT1, NCSTN, NIPSNAP1, PBX2, PIBF1, PRRC2A, PRRT1, PSENEN, PSMB8, PSMB9, PTPN3, RBBP8, RIOK3, RMDN2, RNF5, SLC35D4, SOX9, TAP1, TAP2, TMEM245, TNXB, WNT10A, ZC2HC1C

Column: media-1.xlsx-9_GSE154775-Unnamed_1
Genes (54): AIF1, ATF6B, ATL2, BAG6, CABLES1, CAMSAP2, CTNNAL1, CXCR4, CYP1B1, DARS1, DDX59, DIS3, EIF2B2, EPB41L4B, GATA6, HLA-DOA, HLA-DOB, HLA-DQA1, HLA-DQA2, HLA-DQB1, HLA-DQB2, HLA-DRA, HLA-DRB1, HLA-DRB5, INAVA, JDP2, KLF12, KLF5, KREMEN1, LAMA3, MCM6, MLH3, MZT1, NCSTN, NIPSNAP1, PIBF1, PRRC2A, PRRT1, PSENEN, PSMB8, PSMB9, PTPN3, RBBP8, RIOK3, RMDN2, RNF5, SLC35D4, SOX9, TAP1, TAP2, TMEM245, TNXB, WNT10A, ZC2HC1C

Column: media-1.xlsx-13_Drug_targets-Supplementary_Data_13_Drug_targets_implicated_by_GWAS-prioritized_genes
Genes (10): CACNA1S, CXCR4, CYP1B1, DARS1, HLA-DRB1, KLF5, LAMA3, PSMB8, PSMB9, RIOK3
